Paper: PMC3686577
Source: Rummagene, which extracts columns of genes from supplementary tables. Genes are given as human symbols even where the study used another organism, and not in the table's order.

Column: 1471-2156-14-49.nxml--Gene
Caption: the current study that were previously linked to other traits are summarized in Table **13**  SNPs associated with at least one trait in the current study that were previously linked to one or more other traitsaCASTCD14FGF2FSHRHSPA1ALHCGRNLRP9PGR
Genes (11): TSHB SEC14L1 BDH2 FST CD2 NFKBIL1 CPSF1 PMM2 DSC2 TXN2 ASL

Column: 1471-2156-14-49.nxml--Gene_symbol
Genes (8): NLRP9 PGR LHCGR HSPA1A CD14 FGF2 CAST FSHR
